Gene lists read by software from the paper's tables and supplementary files (Rummagene). Names were converted to human gene symbols, whatever the organism studied; row order is not kept.

Genes (301): NBEA, CD276, FAM13A, C1orf53, SNTG1, MET, CD40, MINK1, RYR2, LRFN2, AFF3, BTAF1, CTBP1, TRAIP, SPOCK1, WDR27, TAC1, IGSF11, PRRC2B, CDH23, DENND1A, CTTNBP2, NINL, TMEM71, GRIN2A, BRINP1, ZNF471, TBC1D5, DNAJC11, TULP4, RASGRF2, BAIAP2, EFNA5, SGMS1, GPR135, ARPP21, PHF21A, ARID1B, PLEKHA5, UBAP2L, BEND7, UTRN, LRPPRC, PLSCR5, ZKSCAN5, SCAI, AP1S1, ZNF407, AKAP6, CTNNA2, ESRRG, CUL3, TAFA5, ZNF184, PHACTR1, TMEM163, NCAM2, CADM2, MAGI2, SCN2A, FBXL17, SLC24A3, TTC29, CPNE4, THBS4, PLXNA4, TCF4, ACTN2, NFASC, EPHB1, HS6ST3, SPATS2L, PARPBP, KCNAB3, PLCL2, NUCKS1, NRGN, HPS5, MLN, DACH1, SDK1, KIAA1328, NLGN1, MAPKAP1, PHC2, ZNF75A, FXR1, MAP2K5, ALMS1, TENM2, GRIA4, ANO4, RANBP17, BIRC6, NRAP, TNRC6A, BPTF, NPAS3, ADAM15, ZFHX3, OTX2, THSD7B, PDE11A, UNC5B, ERBB3, NOLC1, ABI1, VRK2, CEMIP2, MCHR2, CUX1, CALB1, NFAT5, CTNNA3, POM121L12, SORL1, NRXN3, ZNF423, RAB7A, PTPRF, TERF2IP, SUMF1, PACSIN3, KDM3A, SIPA1L2, SGSM2, SORCS3, MCTP1, COL16A1, TCF20, EED, MAPK13, PITPNM3, AGO2, TACC2, USP28, RAB3GAP2, NCAM1, KDM4B, RUNX1T1, TET3, ZBTB16, POSTN, TSHZ2, KIF2B, PDE1C, FOXP2, SETBP1, NFIA, KCNC2, GRM8, RSRC1, SND1, TRAF3, SULT1A2, TMEM132B, WNT3, NKAIN2, CELF2, NUFIP2, XKR6, LUZP2, CABP1, LRRTM4, SPG7, PCCA, GRID1, PFKFB2, KCNJ3, SYT14, STK32C, CCDC73, FOXO3, CDCA7, DCC, C2CD5, CPEB4, CCDC88B, FLII, CNTNAP5, IGSF21, TAF5, PDE4B, SMYD2, BICRAL, CA10, AUTS2, AKT3, TTC28, XYLT1, TMEM18, FOXP1, ERBB4, ESR1, TFAP2B, SNRK, SHTN1, PTPRK, SHC3, PLA2G1B, KCNJ6, PTPRN2, HHLA2, HPCAL4, ARID5B, JADE2, CDK14, ZBTB20, LRRC4C, SLIT2, CACNA2D3, CPSF6, PCDH7, JCAD, IMMP2L, CADPS2, PRKG1, HCN1, TOX, IGF1R, AHCYL1, HOOK1, PDE1A, ABHD17C, SGIP1, NEGR1, FAM135B, REV3L, FURIN, IGSF9B, HELZ, DLG2, ELL, LRRN2, ROBO2, ZIC4, GABRB2, VTI1A, CHD7, ATXN2, MORC1, UBE2E1, ASPSCR1, NTM, UNC79, PSMD11, DNAJC1, CACNA1D, ZBTB9, BARHL2, SOX5, TEAD1, CDH8, RBFOX1, PRKDC, RBM19, LRGUK, TRHDE, FAM168A, HSD17B12, BNC2, SLC1A5, CLYBL, OLFM1, DAB1, RHOT2, NDUFAF2, WDPCP, SEMA6D, FGFR1, ERC2, NPAS4, GABRB1, CAMTA1, ELP1, DCDC1, MAD1L1, CILK1, ELAVL4, MGAT5, MBIP, NRXN2, USH2A, LINGO1, CDH13, RAB19, MAP3K20, GABRA2, BCL11A, LAMA2, TET2, RIT2, MAPT, PBX1, TTL, MAML3, CBX8, TSLIG2, PCDH15, TDRKH, MACROD2
Column: NIHMS1724323-supplement-Supplementary_Tables.xlsx-ST_9-Unnamed_24
Caption: protocol, see Supplementary Information section 2. All phenotypes considered for inclusion are listed in **Supplementary Table 1**

Genes (97): TSPAN2, LRRC37A2, ACTR10, MAP2K5, BAIAP2, CILK1, TRAF3, ADAM15, TDRKH, ZNF200, PDE1A, MCRS1, TMEM231, WFIKKN1, SGIP1, HSD17B12, PM20D1, MCM4, TYW5, CPEB3, NOB1, RBM26, WDPCP, ABITRAM, COL16A1, RSRC1, IGSF11, SPG7, MYO15A, C17orf107, RPL7L1, MAPK13, CKS2, ERAP2, SNTG1, CDK14, CPSF4, NAT8, CD40, WDR27, PITPNM3, BEND7, TMEM163, WASHC3, C15orf40, KCNJ6, ARMC1, RHBDL3, HPCAL4, SYT14, RPS26, SRR, HELZ, TRPC4, REV3L, BPTF, TPGS2, PRKCD, TSHZ2, CCDC167, ERC2, C3orf38, DEPDC1B, TTC28, A3GALT2, L3HYPDH, HACE1, CHFR, ARPC5L, PRKD2, RGPD8, LEMD2, EXO5, MET, ALDH2, NAT16, RBM43, GRIN2A, ARTN, LRGUK, RANBP17, CPSF6, KCNJ3, SPON2, FURIN, CCDC88B, LRRC25, RBM6, CHRNA2, ZFP28, ACTN2, PTK2, NPIPB7, CASP7, MTCH2, PRSS16, ITIH4
Column: NIHMS1724323-supplement-Supplementary_Tables.xlsx-ST_9-Unnamed_30
Caption: protocol, see Supplementary Information section 2. All phenotypes considered for inclusion are listed in **Supplementary Table 1**

Genes (705): KCNG2, SHOX2, FAM167A, DIAPH3, SH2B3, ARAP2, STAMBP, ZNF789, NRAP, GATA2, CLYBL, PIK3C3, LUZP2, AS3MT, SNRK, ISYNA1, IGF1R, MSH6, RELT, MAML3, CD19, HECTD4, NPAS3, HACE1, SLC24A3, SEMA3F, SHMT1, FOXG1, CNTN3, LEMD2, INCA1, RBM6, H2BC13, TAC1, ZKSCAN2, NFASC, PLXNA2, PRSS55, SLC26A9, DNAJC19, TOX, CABP1, GTF2H1, CCDC175, CEMIP2, MLLT10, ATP2A1, RAB40C, KIF26A, EPHX2, PTCD3, SMIM15, GP1BA, TXNL1, ARNT2, DDB2, ROBO2, ZKSCAN4, ZBTB20, RTF1, NOL4L, SFMBT1, PPP1R18, DAZL, TCF4, TMEM114, RHOA, PMCH, NLGN1, IKZF2, ADGRB2, APEH, PLCB3, USP4, KCNJ3, MSRA, CUL3, RABEP2, NDUFAF2, PCCA, LRRN2, UBE2E3, CCNJ, HCK, SLC14A2, NUP37, DCDC1, CSTPP1, POFUT2, TRAF3IP2, PIGQ, PTPRN2, AEBP2, ACBD4, WNT3, SMIM19, HSD17B12, MLEC, C3orf18, CTSB, SCOC, ARPC1A, MC1R, HOXB2, FKBP8, RSRC1, PHETA1, ARL17A, ATP5MF, TNRC6A, RIN2, ARMH3, LYZ, CDCA7, DNAJC24, ITIH1, CHCHD3, ZWINT, CGGBP1, FBXL4, FAM241A, FBXO11, RFT1, GSTA4, SPATS2L, MRPL35, BCL11B, NFAT5, ZKSCAN3, SHTN1, ARHGAP15, NDFIP2, IGSF11, CPEB4, ATXN2, NUPR1, FAF1, NBEA, BARHL2, LMTK1, FAM13A, MYO15A, SLC24A5, MST1, ELFN1, TMEM17, LRFN4, OTX2, CADM2, CYP3A5, BDNF, ALX3, EYS, MARVELD3, CHST15, CAMKV, TMEM163, MDGA2, DENND1A, SCN2A, ERBB3, CYP3A7-CYP3A51P, ANKUB1, OSGIN2, NT5DC2, TMBIM6, ZNF362, STIP1, SPATA2L, CHFR, OLFM1, ACMSD, RBFOX1, RBM5, TIE1, ETS1, ARID4A, CPEB3, CABCOCO1, PRDX5, ACAD9, POLG, NEGR1, C20orf203, GNL3, ZKSCAN5, CBX8, RNF167, ENO4, TLR9, CUX2, ITIH4, SORL1, ID4, RNF103, ZIC4, NR1H3, SBK1, BRAP, DUSP6, ABI3, OASL, BAD, SIM1, TERF2IP, SIX3, AKAP6, THSD7B, ACO1, PAX5, MN1, PPA2, CYP17A1, FIGN, SLC16A10, PHF21A, ZNF322, ENTREP3, HFE, C17orf58, IKZF4, LLGL1, ZIC5, HPS5, GABRA2, RUNX1T1, ZCCHC7, ESR1, REST, IRF2BPL, UBAP2L, RAB5B, KDM4B, SPCS1, BSN, MAPT, PLXNA4, ACAD10, HARBI1, CUX1, MET, FDFT1, LRFN2, POU3F2, NOA1, PLEKHA5, ADAM15, AUTS2, RMI1, DNMT3B, SGF29, PTPN11, CDK14, KCNJ6, LRRTM4, CHEK2, LRRIQ3, SYT11, AGO2, SEC61B, ANKRD45, PDE4B, SERTAD4, FURIN, POM121L2, SDCCAG8, F2, VGLL3, THBS4, ISL1, STIM2, GCC1, PHACTR1, CIAO3, CNTN2, TRAF3, GRM8, NKX2-5, ZSCAN31, ZSCAN23, AKT3, DNAJC1, INSYN1, STAB1, EDEM1, NPIPB8, EED, CASP7, PINX1, MAIP1, CNNM2, SERPINC1, LRRTM1, PDE1A, MAP3K20, SMG6, TET3, H2AC6, TENM3, FPGT-TNNI3K, POM121L12, PBX3, USP3, TANK, HNF1A, CHD3, TENM2, XBP1, PLEKHB1, NOB1, CA10, SLC6A9, PMFBP1, RPL10L, GRIA4, MDK, ZBTB18, BLK, POLR1H, LRRC4, EHBP1, TMEM182, NPIPB6, ZBTB9, BIRC6, KDM4A, DAG1, QRICH1, TCF20, ARID2, PTPRK, SND1, NFATC2IP, CACNA2D3, DUSP11, IQCH, WDR90, MED8, TTC27, KPNA2, TNNC1, VPS54, PELI1, MAPKAP1, RBM19, NPAS4, REV3L, MAP2K5, ST3GAL3, NEK4, NFAM1, TEAD1, LNPEP, ITGA6, STH, HCN1, SLC41A1, SORCS3, ERBB4, SLC20A2, LRRC4C, MED27, ABHD17C, LRP4, FGFR1, DPEP1, RPS26, PRPF18, MAD1L1, MADD, CTTNBP2, TULP4, CRYZ, CSF1, PRIMA1, ZNF165, TFAP2D, NCAM1, H4C8, NUDT12, GPR135, PHC2, NAA25, TUFM, CRB1, SGSM2, LINC02210-CRHR1, BPTF, GOSR2, TDRKH, RBM26, RFX3, ERC2, PTK2, ARID1B, NQO1, VAX1, RPEL1, H1-2, PDE11A, NUCKS1, PTBP2, CDKN2C, RANBP17, ITIH3, TYRP1, GATA3, MAP3K7, LIN28B, ELMO1, NSF, CDH23, RAB29, RABGAP1L, RPS6KA4, MEF2C, PBRM1, SLC60A2, ATP5MK, SZT2, SLC5A11, SOX7, OAZ3, BAK1, FAM168A, CTSF, RASGRF2, IP6K3, SLC38A3, HEATR1, MDFIC, ELOVL7, FXR1, WDPCP, ASCC3, BTBD1, CCDC88B, TLR4, MORC1, XYLT1, HMGA1, RPP21, CAPZA2, DENND1B, CNTNAP5, WWP2, IP6K2, SLC45A3, GNMT, PTPRF, FES, INPP4B, GGACT, WDR82, ARIH2, HERC3, HIC1, PLD2, FAM186B, TMEM87B, SMCR8, ERICH3, UHRF1, ALMS1, METTL15, TMEM132B, SGIP1, BOLA3, ACP2, STK32C, KCNH3, EFNA5, CELF2, JCAD, CAMTA1, UNC119B, CHDH, ZFHX3, MKRN1, CYLD, RNF207, PGBD1, IQCJ-SCHIP1, EPHA7, DPYD, NTM, HS6ST3, TTC29, BTN2A2, SPG7, NRXN3, SEMA6D, ARID5B, TTC28, UNC79, PEX6, NICN1, AFG1L, MLN, H2BC15, SPATA33, GLT8D1, BAIAP2, CHMP1A, DLX6, H3C4, ZNF423, NUFIP2, GBE1, TM6SF1, GRIA1, CPSF6, L3MBTL4, USP38, SDK1, CD40, ESRRG, CUEDC2, TET2, ELL, TRAFD1, ABT1, HMGN4, NSUN3, SMYD2, NOTUM, SIPA1L2, ZNF652, SOX2, CLU, NR1D2, HTR3B, CRHR1, HSPA12A, JADE2, TBC1D5, PLCL2, CCDC167, TOP3A, TMEM38B, FOXO6, CACNA1D, GBF1, HLA-C, UVSSA, PFKFB2, MYBPC3, H2AC14, EPS15, SPPL2C, KANSL1, ZBTB16, SLC8A1, PITX3, RYR2, NCAPG2, RARB, ESAM, TNNI3K, SLC35B4, RFNG, DOCK10, CYP3A7, NT5C2, BRINP1, TRIM8, TFAP2B, PRKD2, UTRN, SERPINE1, IL27, CDK2, NT5C1A, LRPPRC, GBA3, CLSTN2, BRWD1, SULT1A1, PPM1B, TMEM161B, VPS33B, CFAP141, ZNF407, MAPK13, ARPP21, CADPS2, SETBP1, TRIM10, CPNE7, USP28, OPCML, ALDH2, IGFBP7, RIT1, GPX1, GATA4, NFIA, SUOX, NRXN2, AGBL4, ARHGEF17, NRGN, ERAP2, ATXN2L, BCL11A, DCC, SLC22A12, RP1L1, LRRC27, NAT8, XKR6, OLFM4, FOXO3, FBXL16, KIF3B, THBS2, SOX6, MTMR9, TNFAIP6, IGF1, TRHDE, ITPR3, CD276, ERAP1, FOXP1, CXCR4, TPM3, KIAA1328, ACADS, DACH1, SH2B1, FANCI, TAOK1, ZEB2, HIVEP1, PLEKHS1, SSBP4, NYAP2, ADGRL4, PLEKHM1, ACTN3, DECR1, NRG3, RIT2, MYH15, LRGUK, ARMC1, NAALADL2, ERCC4, TMEM18, TRIM26, NPIPA8, SKIDA1, FTCDNL1, SCMH1, IMMP2L, MON1A, BEND7, BTBD7, ADARB1, IRF6, CBX4, CAMTA2, ZSWIM6, CDH6, FOXP2, IP6K1, HELZ, FBXL17, MAPK14, BMPR2, LAMA2, DNAJC11, BTN1A1, SNTG1, ALCAM, TMEM245, CLN3, ELAVL4, BNC1, ZW10, DEPDC1B, PCDH15, PDE1C, FOXN2, NTRK3, ZNF184, ASNS, DNAH1, CYP3A43, EBLN1, DZIP1, PHF13, ZSCAN12, DHFR2, MDM4, ELAVL2, HSCB, PDCD6IP, KLHL29, BTN2A1, CHRAC1, PCDH7, TOP6BL, ZNF75A
Column: NIHMS1724323-supplement-Supplementary_Tables.xlsx-ST_10-Unnamed_7
Caption: protocol, see Supplementary Information section 2. All phenotypes considered for inclusion are listed in **Supplementary Table 1**

Genes (876): OR12D3, CA10, PKLR, MICALL1, INSYN1, FEZF1, NRGN, HYAL3, CRHR1, LRRC27, TOP2B, BNC1, SPAST, NICN1, PTPRF, GABRB2, CLN3, NOL9, U2SURP, MPL, TMPO, CACNA1E, PTPRM, CNTNAP5, WASHC3, ZNF652, RESF1, GSTO1, SORCS1, C15orf40, DHX16, IMMP2L, PSMG1, CALB1, WDR24, LBHD1, NOB1, PRKAB1, ACTN2, CTDP1, ZBTB46, STRIP1, TOX, IP6K2, SRR, FAM135B, ATAT1, TCF20, CDH8, BTN1A1, GPR137, ATXN1L, SERPINC1, ATXN2L, PXDNL, MLLT10, RNF19B, MSRA, SIPA1L2, HEYL, CNPY2, NT5C2, SYNGAP1, PSMC3, HP, SLC22A12, SLC24A3, GRK6, MUCL3, PLD5, XKR6, ELMO1, STK32C, TRIM38, DRG2, CYP17A1, MACROD2, ARFGAP2, ANKRD52, PDE11A, RAB40C, WDR12, PACSIN3, CTNNA2, MTX3, MCTP1, C6orf136, ISL1, NFATC2IP, MAPT, TNF, AGBL4, VPS54, SEZ6, GSTA4, UBXN1, CPSF4, GMPPB, DRC4, ARHGAP27, TRIM8, SPI1, ARHGAP1, ESR1, ZNF263, C22orf23, SFTA2, RAB7A, PRR35, NOTUM, CTNNA3, LYZ, PSMA3, C1orf87, SNTG1, CAMK1D, ASPG, GRID1, TSPAN18, RPL29, SEMA6D, PTK2, KLF7, TRIM26, COPZ2, ZNF536, TUBB, HIC1, ITIH4, TRAF3IP2, CSNK2B, JADE2, L3HYPDH, CACYBP, SPOCK1, PRKAR2A, DUSP6, THSD7B, PITX3, NUP37, DPP10, PCGF6, ZNF394, KIF2B, ARID4A, SCN2A, ZKSCAN5, KDM4B, PIP4P2, BEND7, ZBED8L, LINGO4, MCRS1, MYO15A, CIT, MEF2C, REV1, FHIT, TENM2, AZGP1, REST, RABEP2, PLEKHM1, NBN, RYR2, CIPC, TTC9C, CPSF6, DOT1L, NSF, PTPRG, TRAPPC1, SUFU, ALMS1, DAB1, CHMP1A, OPCML, SLC16A10, CARF, SEMA3F, BDNF, TRIM39, GID4, EHBP1, ARPC5L, ELAVL2, BTBD9, SFMBT1, WWP2, TDRKH, NDFIP2, KIAA1328, MAST2, CLU, FAM13C, GCAT, ABHD16A, REEP1, SGIP1, RBFOX1, IL23A, CHMP2B, CCDC167, UBA7, BSCL2, RHOT2, ZNF423, CDKN2C, PLEKHG5, CTBP1, CCNJ, PCLO, NBEAL1, ADGRE2, SH2B1, USP28, CALB2, SLC1A5, BAD, IQCH, KLHL29, PSD, ATP5MK, SPPL2C, CMTR1, VWA7, ASXL1, UBXN2A, CYP3A43, LINGO1, FDPS, PPP1R18, PLCB3, GPT, CUL3, CNNM2, TGFBRAP1, BSN, HHLA2, NKAIN2, MRPL43, SLC17A3, CSTPP1, DPYD, ZCCHC7, FXR1, LRRC4C, DLX6, SIKE1, HNRNPUL2, POSTN, ATP5MF-PTCD1, EMB, PLCL2, BIRC6, ZIC1, MCHR2, REV3L, ARID1B, WDR90, ANKS1B, NHSL3, GPR135, SMARCC1, IGSF21, PTPRN2, C2orf69, SCAND3, EP300, DLGAP1, SMIM19, USP4, MAGI2, QRICH1, AKIRIN2, ZSCAN31, PHF1, IGSF11, ZNF19, RORA, MAP4, CPEB4, TMEM71, PLEKHA5, ZNF207, LSAMP, AS3MT, ZBTB9, RBM43, STON1, RPL7L1, FDFT1, GRIA4, PDAP1, MEIS2, RUNX1T1, MAML3, ARIH2, ISYNA1, MAD1L1, ATP5MF, IGF1R, EYS, TMBIM6, ANKRD54, DALRD3, LAMA2, S100PBP, KCNA4, ACTR1A, BAIAP2, HSD17B12, PPM1L, CPNE7, FPGT-TNNI3K, SMYD2, JKAMP, ZNF789, ABT1, NSUN3, PRKD1, HARBI1, CHDH, ABHD17C, FBXL17, CNPY3, RFT1, ATP2A1, VTI1A, RAB19, NCOA5, BPTF, SSBP4, THBS4, PARD3B, ATAD2B, TMEM17, NOL4L, KCNJ3, UNC79, HMGA1, FMNL3, NMI, CGGBP1, NCAM1, ARID5B, INPP4B, MARCHF1, CTNNAL1, YIPF4, DEPDC1B, RPL6, DBNDD1, TRIM39-RPP21, SGCE, CYP2J2, ZFHX3, XRCC3, PGBD1, VPS33B, H1-5, ERP29, DBN1, TNKS, WDPCP, LAMB2, POM121L2, FAT3, C17orf75, TPM3, PLAGL2, PRDM5, RPS6KA4, RNF103-CHMP3, ASNS, USP19, RIIAD1, SMG6, KPNA2, AMIGO3, PARPBP, CABP1, LMO3, HLA-B, GABRA2, GRM7, CNTN4, CSMD1, CADM2, CTSB, UBE2E3, COQ10A, PRPF40B, PHACTR1, AQP8, WDR38, EXOC4, IP6K1, WFIKKN1, HLA-F, CYP7B1, DAG1, UTRN, PHLPP2, ZNF385D, STH, GNL1, MSI1, CNTNAP4, TMEM69, OTX1, CCDC24, RNF123, GRID2, GRM8, HECTD4, BTN2A1, SMARCD3, MTFR1, RHOA, HTR1F, TMEFF2, CHD3, POU1F1, ADAP2, TEAD3, P4HTM, NOA1, SORCS3, AP1G1, ZNF654, IQCJ, NFIA, TRAIP, ZBTB37, PFN2, LRRC4, NMD3, PTCD1, NECAB1, NRXN3, NAALADL2, CD19, OR5V1, ZIC4, TOP6BL, FAM186B, NRAP, STIMATE, MST1, DCDC1, GNAT1, SMIM29, CACNB4, AUTS2, TSPAN2, CUX1, TXNL4B, MRPS14, PPP1R13B, OLFM1, SLC30A6, LRRTM4, BNIP3L, DENND1B, HELZ, CD40, FBXO9, DPEP1, TOM1L2, BCL11A, HPS5, TERF2IP, SLC25A20, MED17, HYAL1, STIMATE-MUSTN1, LY6G6F, TRIM27, CACNA1D, FBXL16, SLC6A9, SZT2, ERBB3, TMEM115, IPO13, TRIM40, MARK3, L3MBTL2, FOXO3, IP6K3, GOLGA1, ADAT1, SUOX, MFHAS1, AP1S1, KIAA0586, KDM4A, MYT1L, ZNF23, SGF29, BTN3A2, ERAP2, LRFN2, CHEK2, RASSF1, LY6H, ENO4, MSH6, FKRP, TRIM31, SDK1, KCNE1, CAMKV, RSRC1, HFE, KARS1, TMEM161B, ZNF407, KCNH3, CASP7, FNDC5, OAZ3, ZSCAN12, AGO2, B4GALT2, ZFYVE21, PINX1, MAPK14, HPCAL4, AHCYL1, FES, SLC60A2, TSR1, CLEC18A, ANO10, DEFB136, YARS1, ITIH3, UBE2E1, MDGA1, B3GALT4, AAGAB, PRR7, PCDH7, MSH5, TNRC6A, CSPG5, ARPC1B, GALNTL6, STUB1, PWWP2A, FAM167A, OTX2, CHADL, PIGQ, SLC68A1, PSORS1C2, SOX7, TRHDE, PIK3C2G, CHMP3, POLR2F, SLC35G5, LY6G6F-LY6G6D, AFF3, SGCD, AMBRA1, RBM14, LAT, TMEM163, CDH12, ERBB4, EXT1, ZKSCAN8, UQCC3, MORC1, ASTN2, HDGFL3, BTAF1, SORL1, ZFHX4, SPATA33, PLXNA4, AKT3, MTX1, DLX5, TCAP, TCTA, RABEPK, GSTO2, ACTR10, ATG13, LRPPRC, NLRC4, SPNS1, PLD1, TBC1D5, GPC6, ARTN, HACE1, TCF4, ADAM15, JCAD, MED27, FURIN, DEF8, ARL3, A3GALT2, ITIH1, TFAP2B, CADPS2, NLGN1, KCNAB3, ELOVL7, PDE4B, NKAPL, LZTS2, PPP1R3B, GNAI2, HPR, RP1L1, H1-1, CILK1, ZSCAN16, QKI, SLC39A5, ZNF165, DXO, ZNF408, KCNJ6, PTCRA, DIAPH3, NTM, BAG5, CLIC1, ARHGAP15, ELL, ARID2, IFRD2, CTTNBP2, TMEM132B, PIK3R3, SFXN2, WBP1L, PFKFB2, ZSCAN23, DGKZ, ICA1L, NFAT5, KIF26A, CDH13, LSM2, VARS1, CAMTA1, SNRK, PCCA, CELF3, LNPEP, GGACT, MTMR9, CS, TMIGD1, TNRC6B, PHF10, PWWP2B, RBM5, PAN2, PPP6C, CYB561D2, FAF1, USF2, NEGR1, HOMER2, COQ5, MAPKAP1, SHMT1, NQO1, PRDX5, OR2J2, PHYHIPL, RBM19, CCSER1, ZKSCAN3, DLG2, TNNI3K, SLC39A13, WNT3, PNMT, HPCA, TM6SF1, ATAD5, BRINP1, PROS1, SEMA4G, ALX3, UVSSA, ROBO2, HOOK1, ST3GAL3, C3orf38, IGF1, MON1A, ADCK1, TM9SF4, OR14J1, HYI, HMGN4, NPAS3, TRAF3, CIMIP7, SULT1A2, NFKB2, OR4C12, DNAJB1, TECPR1, BCL11B, ZBTB20, DNAJC11, BPNT1, SHTN1, PMFBP1, PSMA6, EFNA5, ERI1, BUD31, KLHDC8B, ACTR1B, ARMH4, WDR6, WDR27, ZNF75A, POLDIP2, ELAVL4, METTL16, C8orf88, CDHR4, PCDH15, GRIK2, SPG7, NYAP2, ESRRG, STAT2, GABRB1, NAT16, ARL17B, DPYSL2, NRXN1, RBM6, BAIAP2L1, KIAA2012, DCC, H2BC15, BHLHE22, LY6G5C, TTL, MKRN1, CCDC71, BRI3, HCN1, QARS1, HSPA5, HIVEP1, MAP3K20, BTN3A3, TET2, PHC2, C17orf58, GABARAPL2, APEH, SLC14A2, KANSL1, EFL1, PSMD11, ABITRAM, CD47, BTBD1, CELF2, SLC17A1, ACYP2, OR2B2, USP3, DHX30, CBX8, GBF1, GPX1, ZKSCAN4, SLC20A2, NRXN2, PTPRD, H3C12, DPP4, ERMARD, SLIT2, ERICH3, MAP2K5, ZNF322, SND1, IMPDH2, TYW5, TAS1R1, ZKSCAN2, SREBF1, CCDC88B, ZAP70, BORCS7, RANBP17, PRKG1, ASCC3, SMIM15, ZSCAN9, FOXP2, CHST10, TAFA5, KCND2, ERCC8, TNXB, DHODH, PPP1R16A, CPNE4, IHO1, HS6ST3, TMEM116, TRAFD1, GAPVD1, BMPR2, MST1R, PHF13, SNX29, SCAI, UNC119B, TWNK, GATA4, FAM216B, KLHL21, IKZF2, DEFB134, NAA25, FOXP1, ADGRB3, DYNC1I2, LUZP2, HLA-G, OVOL1, ASZ1, CHCHD3, TUFM, PDE1C, SOX10, ZNF655, PSME4, SLC26A7, ASPSCR1, ZBTB16, BRWD1, RAB5B, FTO, MSI2, CCDC175, STON1-GTF2A1L, PIPOX, TTC29, GUCA1C, LIN7C, TEAD1, ALS2CL, CUEDC2, ARPC1A, LONRF2, TMEM160, PNMA2, NDUFAF2, BLK, ANO4, MDH1, ATP6V0B
Column: NIHMS1724323-supplement-Supplementary_Tables.xlsx-ST_13-Supplementary_Table_13_MAGMA_gene-based_analysis_displaying_Bonferroni-significant_genes_P_2_74E_6
Caption: protocol, see Supplementary Information section 2. All phenotypes considered for inclusion are listed in **Supplementary Table 1**

Genes (881): ARFGAP2, ARHGAP1, STAT2, SNX29, USF2, AFF3, ADGRB3, WDR24, SPAST, MSH5, NYAP2, CCSER1, RABEPK, RESF1, YIPF4, GNAI2, NCAM1, TMEM116, HS6ST3, CTNNA3, BTN3A2, KCNJ3, ASXL1, CYP2J2, H2BC15, OR5V1, NFIA, PLAGL2, ZBTB16, RAB19, SLC60A2, JKAMP, TRIM38, ATG13, TMBIM6, ANO4, REST, SFXN2, BIRC6, DHX16, CACYBP, TXNL4B, CLU, CDH8, TRIM40, FOXP1, POSTN, TCF20, TRAPPC1, NKAPL, TGFBRAP1, FNDC5, DGKZ, FAM216B, CCDC88B, PWWP2A, POM121L2, PTK2, DLX6, SLC39A13, NT5C2, ZNF263, SREBF1, ASPSCR1, FAM135B, PINX1, GATA4, NQO1, DPP10, HFE, TMPO, SH2B1, ATP2A1, INPP4B, MORC1, PSME4, KARS1, MICALL1, ATP5MF, MST1, CTTNBP2, OLFM1, TECPR1, CTBP1, DEF8, ELL, CARF, ZNF408, PHLPP2, ZKSCAN3, GGACT, PACSIN3, MTX3, USP28, ZBTB37, PFKFB2, ARIH2, NAALADL2, CCNJ, ZNF655, CYP17A1, OTX2, CASP7, MUCL3, USP3, GRM8, LRFN2, YARS1, UBE2E3, GOLGA1, COPZ2, PSORS1C2, IGSF21, PTPRM, DLG2, LMO3, PTCRA, STON1, ASCC3, IPO13, CDKN2C, L3MBTL2, SPOCK1, RNF19B, CHMP2B, CDHR4, LY6G5C, RBFOX1, FKRP, METTL16, PPP1R3B, SIKE1, WFIKKN1, SORL1, DENND1B, EXT1, DAB1, C17orf75, RBM5, ZNF394, ZFHX4, H4C13, PRKG1, BCL11A, SHMT1, PSMD11, DPEP1, HPR, HELZ, NKAIN2, SEMA4G, TNKS, H3C12, SRR, ITIH4, U2SURP, RORA, SORCS3, TRAF3IP2, NAT16, MDGA1, TYW5, AKIRIN2, SOX10, DLGAP1, NBN, FBXO9, TDRKH, TMEM161B, GID4, CPNE7, C1orf87, LRRTM4, ANO10, TSPAN2, CHD3, STON1-GTF2A1L, ERP29, IHO1, LIN7C, UVSSA, FBXL17, GSTA4, TENM2, WWP2, ELAVL4, PDE4B, BTN2A1, DHODH, RHOA, LRRC4C, LRPPRC, RBM6, ADAP2, HNRNPUL2, BTN1A1, RPL7L1, ZKSCAN2, SZT2, SUFU, BLK, SLIT2, PIK3C2G, AGBL1, GPC6, L3HYPDH, HTR1F, CNTNAP4, CCDC167, SLC22A12, PLEKHG5, KIF26A, NRXN1, CHST10, ITIH3, SLC1A5, VARS1, NRXN3, SIPA1L2, PSMA6, ERMARD, CHMP1A, POLDIP2, PKLR, TMEFF2, BAIAP2, MAD1L1, TOP2B, FAM167A, LONRF2, GAPVD1, ZNF789, IMPDH2, FES, LYZ, ELAVL2, PSMA3, ST3GAL3, ABT1, GABRA2, PSMC3, GRM7, MSI1, ASZ1, PLCB3, TOX, RP1L1, APEH, WNT3, ALMS1, CUL3, OR12D3, CHADL, C8orf88, KDM4B, CRHR1, NHSL3, ZCCHC7, ANKRD52, CSPG5, HACE1, IKZF2, SYNGAP1, BTAF1, TAS1R1, ELOVL7, BORCS7, ADGRE2, BPNT1, PCGF6, EHBP1, MTMR9, NLRC4, HDGFL3, FPGT-TNNI3K, LINGO1, GMPPB, ZNF165, SPG7, MEF2C, ARHGAP27, USP4, ATAT1, TRIM39-RPP21, BRI3, ERI1, TPM3, KCNJ6, HOMER2, PRPF40B, MARCHF1, LRRC27, SGCE, SMIM29, CCDC71, PPP6C, AMBRA1, NFKB2, HCN1, MAP3K20, C6orf136, GSTO2, NDFIP2, ZAP70, H3C3, UNC79, FOXO3, SLC68A1, GPR135, CHMP3, STUB1, CELF2, PIGQ, H1-5, KIAA1328, XRCC3, COQ10A, VPS54, BNIP3L, GNL1, IP6K2, ATAD5, RABEP2, BDNF, GABRB2, IP6K1, WDPCP, ANKS1B, ZNF19, GPX1, EYS, TNRC6B, HLA-B, USP19, CS, FAM13C, ZNF207, SLC6A9, PSD, SMARCD3, PTCD1, RNF123, DEPDC1B, BTBD1, BTN3A3, SNRK, NFATC2IP, SLC25A20, DCDC1, C22orf23, CDH13, TMEM115, IGF1, SGCD, GPT, SNTG1, PHF10, WDR6, LSAMP, WBP1L, C17orf58, PRKD1, REV1, ARID5B, SORCS1, SFTA2, PLD1, BMPR2, DNAJC11, TCF4, ZNF423, CPEB4, HIC1, GUCA1C, UTRN, RPL6, LINGO4, NRXN2, MAP2K5, DRC4, PRR7, STH, H2AC16, NDUFAF2, ZKSCAN8, OVOL1, PHF1, CABP1, HPS5, ASPG, PWWP2B, RIIAD1, ERICH3, GNAT1, WDR90, P4HTM, IQCJ, IGF1R, NSUN3, TSPAN18, GABARAPL2, OR2J2, CHEK2, CLEC18A, FEZF1, CNPY3, ZNF654, KCNAB3, PRDM5, LAT, JCAD, ELMO1, PIK3R3, TTL, ARID1B, MACROD2, TTC9C, ISYNA1, CALB2, COQ5, SCN2A, XKR6, NMD3, AKT3, DRG2, RBM19, BTBD9, LUZP2, H3C11, ZBED8L, MDH1, MAGI2, CUEDC2, CACNA1E, ERBB4, CACNB4, KCNH3, SLC20A2, HSPA5, DAG1, PTPRF, ROBO2, SHTN1, SPPL2C, SLC26A7, PCDH15, KIAA0586, CIPC, ZNF322, HYAL1, C15orf40, ADAM15, NLGN1, PHYHIPL, UBE2E1, MSRA, PROS1, RHOT2, HPCAL4, NBEAL1, HIVEP1, PTPRD, VWA7, PDE11A, B4GALT2, TRIM27, NECAB1, ZNF75A, PLXNA4, ZBTB46, STIMATE-MUSTN1, AS3MT, HECTD4, DHX30, JADE2, ARPC1A, ZIC4, FDPS, CDH12, SUOX, HP, OTX1, ZSCAN12, ZNF23, MAST2, AQP8, KLHL21, TRHDE, ARHGAP15, KCNA4, PCLO, PRKAR2A, OR12D2, GPR75-ASB3, KANSL1, RASSF1, CIT, FHIT, SLC30A6, TEAD1, RAB7A, GCAT, BAG5, DOT1L, CNTNAP5, A3GALT2, PTPRN2, PIP4P2, ZSCAN16, ZSCAN9, WDR12, TRAIP, TNNI3K, AGBL4, GALNTL6, NOTUM, CLIC1, OAZ3, PDAP1, ARID2, H4C1, MEIS2, ABITRAM, TSR1, RBM14, TOP6BL, NUP37, IMMP2L, CPSF4, TNRC6A, SCAND3, CUX1, CYP7B1, TM9SF4, DPP4, TMEM163, SCAI, RNF103-CHMP3, SLC17A1, ZNF385D, DBN1, PCDH7, PNMT, TM6SF1, IL23A, MYO15A, NOL9, NOA1, MRPL43, ATAD2B, SOX7, BEND7, FURIN, NCOA5, HYI, CADPS2, DYNC1I2, AP1S1, HMGA1, ARID4A, IP6K3, PFN2, SMIM15, PHC2, KLF7, DEFB134, SMYD2, AHCYL1, C3orf38, MTX1, UBXN2A, TMEM160, DCC, UNC119B, EXOC4, DXO, MTFR1, SLC24A3, CBX8, TRIM39, BSCL2, TCAP, ZFHX3, ARMH4, ATP5MF-PTCD1, ABHD17C, NAA25, TMEM17, POLR2F, ALS2CL, MAP4, ERBB3, ACTR10, TNF, GSTO1, SSBP4, CTNNA2, IQCH, MST1R, INSYN1, TRIM26, ZBTB9, NICN1, RFT1, BUD31, PCCA, LRRC4, HMGN4, MRPS14, ZSCAN23, HLA-F, ANKRD54, TRAF3, MED17, SLC17A3, TERF2IP, ATP6V0B, BPTF, ERAP2, SLC35G5, LAMB2, TAFA5, RAB5B, MAPKAP1, GABRB1, ZSCAN31, PRKAB1, ZKSCAN4, CTNNAL1, KPNA2, HEYL, CALB1, OPCML, RPL29, CCDC24, PRDX5, PNMA2, REEP1, ATP5MK, POU1F1, ADAT1, ZNF652, SMIM19, PMFBP1, MLLT10, DBNDD1, EP300, BSN, LAMA2, TMEM132B, CD40, MAPT, UBXN1, ARPC1B, HLA-G, KCNE1, CGGBP1, FAF1, CAMTA1, KLHL29, PDE1C, KLHDC8B, ZIC1, CHDH, GRK6, PLEKHA5, PRR35, GRIA4, QKI, ZNF407, CSMD1, TET2, WDR27, THBS4, CACNA1D, ARL17B, SLC39A5, AUTS2, PPP1R18, RPS6KA4, ACTN2, SDK1, RAB40C, PLCL2, TOM1L2, FBXL16, MON1A, PARPBP, HOOK1, BAIAP2L1, DALRD3, OR2B2, SLC14A2, FXR1, PPP1R16A, SEZ6, IQCJ-SCHIP1, DIAPH3, ASTN2, THSD7B, DPYD, PGBD1, GBF1, FDFT1, NPAS3, WDR38, ITIH1, UQCC3, KCND2, RANBP17, AZGP1, CNTN4, BAD, STK32C, PSMG1, TMEM69, ENO4, HSD17B12, NMI, ADCK1, TUFM, CSTPP1, DEFB136, OR14J1, SMG6, BCL11B, BRINP1, SMARCC1, ZKSCAN5, TRAFD1, SEMA3F, RUNX1T1, RBM43, CNNM2, FTO, TTC29, CPSF6, CADM2, PHF13, H1-1, SGF29, SPNS1, TMIGD1, SLC16A10, LZTS2, DPYSL2, CD47, SPI1, NEGR1, ZBTB20, PXDNL, CPNE4, CD19, RYR2, CHCHD3, DLX5, FAM186B, GRID2, EMB, RSRC1, MSH6, IGSF11, BHLHE22, CYP3A43, CMTR1, ACTR1A, ALX3, BRWD1, ARTN, DNAJB1, ARPC5L, QRICH1, ABHD16A, AP1G1, MCRS1, CTDP1, PLEKHM1, ZNF536, LY6G6F, AGO2, PARD3B, ESR1, PIPOX, AMIGO3, OR4C12, FAT3, SEMA6D, CAMK1D, TMEM71, ARL3, UBA7, ATXN2L, MED27, KIF2B, GRIK2, STIMATE, ASNS, BNC1, CILK1, PHACTR1, FOXP2, WASHC3, CSNK2B, MKRN1, ZFYVE21, VTI1A, MSI2, CELF3, AAGAB, HPCA, PTPRG, TEAD3, ACTR1B, B3GALT4, ISL1, KDM4A, MCTP1, CCDC175, MAPK14, NTM, C2orf69, ACYP2, TFAP2B, H2AC14, NFAT5, FMNL3, LY6H, HYAL3, MPL, PITX3, CNPY2, SND1, HARBI1, TCTA, TLR9, CIMIP7, S100PBP, TUBB, NOB1, ESRRG, MCHR2, MARK3, CLN3, SERPINC1, SGIP1, GPR137, PPM1L, SPATA33, CAMKV, ATXN1L, SULT1A2, PRAG1, LNPEP, REV3L, CA10, NRAP, MFHAS1, GRID1, TRIM31, CTSB, CYB561D2, PAN2, TRIM8, MYT1L, PPP1R13B, IFRD2, ERCC8, SFMBT1, NSF, MAML3, NOL4L, ICA1L, DUSP6, PLD5, HHLA2, NRGN, EFNA5, VPS33B, TNXB, TBC1D5, STRIP1
Column: NIHMS1724323-supplement-Supplementary_Tables.xlsx-ST_13-Unnamed_1
Caption: protocol, see Supplementary Information section 2. All phenotypes considered for inclusion are listed in **Supplementary Table 1**

Paper: PMC8484054 (part 1 of 2)
